Paper: PMC8624615
Gene lists read by software from the paper's tables and supplementary files (Rummagene). Names were converted to human gene symbols, whatever the organism studied; row order is not kept.

Column: ijms-22-12299.nxml--Protein_Family
Caption: proteins for analyzed ASBDs were also predicted in silico. The results are presented in **Table 5**  Prediction of target proteins for ASBDs—computational approach-CNR2151306NR3C1OPRK1498549881880TDP1ESR1GRM5HMGCR1269GPBAR1NFE2L249861131
Genes (9): NR3C1, GPBAR1, NFE2L2, GRM5, CNR2, HMGCR, TDP1, OPRK1, ESR1
